Paper: PMC13528935 (part 2 of 2)
Source: Rummagene, which extracts columns of genes from supplementary tables. Genes are given as human symbols even where the study used another organism, and not in the table's order.

Column: jci-136-178862-s199.xlsx-proteinGroups-Gene_Names
Genes (87): ACTG1, AIMP1, ANKEF1, ANO1, ANXA2, ARHGEF28, BAIAP2, BCL3, BICC1, C4BPB, C5orf52, CAP1, CAV1, CCDC186, CFL1, CSF2RB, CUL9, DDX3X, DOK2, DPY19L1, DSN1, EDN3, EGR2, FAM120A, FASN, FLNA, GAPDH, GFRA3, H1-4, H3-3B, H4C8, HNRNPK, HSPA8, IARS1, IL1RAPL1, IQGAP1, JUP, KIAA1210, LACC1, LEMD2, LMNA, MAN1C1, MAN2A2, MANEA, MSH5, MT-CYB, MYH10, MYL1, MYL6, MYO9A, NECAB3, NR4A1, NR4A3, NUP210L, PCDH15, PHTF2, PIN1, PKM, PLIN4, PPIP5K1, PPM1B, PRMT5, PRSS56, RACK1, RCOR1, ROCK2, RPL22, RPL23A, RPL27A, RPL35A, RPL5, RPS14, RPS25, RPS3A, RRBP1, SCYL2, SERPINH1, TBK1, TEX15, TMEM145, TNFRSF17, TPM1, TRPC3, TTC21B, TUBA1C, ZNF724, ZSWIM8

Column: jci-136-178862-s200.xlsx-overlapped_gene-Genes
Genes (148): ABCC6, ACER2, ACTG2, ADCY4, ADGRE2, ADPRH, ANKFN1, APCDD1, ATP2B3, B3GALNT1, BEND3, BSN, CCDC30, CCNJL, CD226, CDCP1, CDH5, CENPI, CEP131, CHAC1, CHRM2, CITED4, CLSTN2, CNKSR2, COL5A3, COMTD1, CPM, CRACR2A, CSF2RB, DPYSL4, DUSP18, EFCAB6, EFNB3, ESM1, ESR1, EXOG, EXTL1, FAM131B, FAM20C, FAM227A, FAM86B1, FGF11, FLRT3, FOXQ1, FXYD7, GAS1, GGT5, GNA14, GNG4, HPDL, HYAL3, IGF2, IGFBP1, IL33, JPH2, KAT2B, KCNG1, KIAA1755, LAMA3, LMOD1, LRCOL1, MALL, MAP2K6, ME3, MELK, MFAP3L, MMP10, MNMIP1, MRM1, MSRA, MUC5AC, MYBPH, MYO5B, MYPN, NAALADL2, NEDD9, NFASC, NIPAL1, NPAS1, NPM2, NR4A1, OLFM2, PABIR3, PAQR6, PDCD1LG2, PITX1, PLAU, PLXNC1, PPP1R3G, PRKCQ, PTPRD, RARB, RARRES1, RASGRF2, RASL10B, RBL1, REN, RGS11, RILP, S100A3, SEMA6C, SETMAR, SHF, SMAD6, SPC24, STAC2, SUSD3, SYNC, SYT16, SYT7, TG, THEM4, TK1, TLCD2, TMEM217, TMEM229B, TNFRSF11B, TNFRSF8, TNFSF15, TPD52, TTC39A, UBE3D, UHRF1, VILL, VWA3A, WDR97, WNT2B, WWC1, YPEL1, ZBTB39, ZC3H10, ZFHX2, ZNF100, ZNF135, ZNF232, ZNF283, ZNF300, ZNF583, ZNF594, ZNF649, ZNF660, ZNF674, ZNF701, ZNF813, ZNF92, ZSWIM3, ZSWIM5, ZWINT

Column: jci-136-178862-s201.xlsx-gain-gene
Genes (386): ABCG1, ABLIM1, ACSL5, ACTBL2, ADAM33, ADAMTS10, ADAMTS16, ADAMTS9, ADORA2B, AGT, AK4, ALDH1L1, ALDH1L2, ANGPTL4, ANO4, ANPEP, AOX1, ARHGEF28, ATP8B4, B3GALT5, BCAT1, BDKRB1, BDKRB2, BHLHA15, BIN1, BMP2, BMPR1B, C1QTNF4, C2CD4A, C2CD4B, CA12, CACNB2, CADM1, CAMK2B, CASK, CBLC, CCDC150, CCDC71L, CCDC77, CCL8, CCR1, CCR7, CD109, CD34, CD83, CDCA7, CDH15, CDH20, CDH5, CDK20, CHGA, CHL1, CHN2, CHRDL1, CHRM2, CHRNA5, CHST2, CHST8, CMPK2, CNKSR2, CNTNAP2, COL15A1, COL18A1, COL27A1, COL28A1, COL4A1, COL4A3, COL5A1, COL6A1, COL6A2, COL6A3, CORO2B, CPLX1, CREB3L1, CRIM1, CRISPLD2, CRMP1, CRTAC1, CRTC3, CSF1, CSNK2A3, CSPG4, CXCL12, CXXC4, CYP1B1, CYP24A1, CYP26B1, CYP2J2, CYP4B1, DAPK1, DAPP1, DGCR6, DHCR7, DISP3, DLGAP1, DLL1, DOC2B, DPYSL4, DSP, EDN1, EDN2, EFCAB6, EFNB2, EGFR, EGLN3, ELN, EPHA7, ERC2, ESR1, EVA1A, F2RL3, F3, FABP3, FAIM2, FAM167A, FGF1, FGF10, FGF12, FGF7, FGF9, FLRT1, FLRT3, FLT4, FMOD, FOLH1, FOXD2, FRMD1, FRMD3, FSD1, FSTL4, FTL, FZD10, GABRG3, GAL, GALNT17, GALNT5, GDF6, GDPD5, GJD3, GK, GNA14, GNG8, GOLGA8H, GPC1, GPC6, GPD2, GPR20, GREB1, GRIA3, GRIN2A, HBEGF, HCN4, HGD, HPDL, HRH1, HS3ST2, HS3ST3B1, HSPB1, HTR7, ID2, IGFL1, IGFN1, IL15, IL1R2, INHA, INPP4B, INSIG1, IRF4, IRX5, ITGA5, ITGA6, ITPKA, JAZF1, JPH2, KANK4, KCND2, KCNJ15, KCNQ3, KCNS1, KCNS2, KIAA0040, KL, KLF2, KLF4, KLK13, KLLN, LAMA4, LAMB4, LDLR, LEF1, LGI2, LIF, LIMCH1, LPAR1, LRCOL1, LRFN4, LRIG3, LRRC4, LRRC4C, LRRN1, LSS, MAFA, MAOA, MATN2, MCF2L, MDFI, MEDAG, MEIS1, MELK, MGARP, MICAL2, MTCL3, MTHFD2, MTUS2, MUC5AC, MX2, MYC, MYCN, MYLK3, MYO16, MYO1F, NAV3, NCAPG2, NCF4, NECTIN4, NEDD9, NELL2, NFASC, NOTUM, NOVA2, NPAS2, NPTX2, NRCAM, NREP, NRG2, NRP2, NTM, NTRK2, NTRK3, ODAD3, OSTF1, PAIP2B, PARD3, PBX3, PC, PCDH17, PCDH20, PDE3A, PDGFB, PEMT, PENK, PHACTR3, PIEZO2, PKDCC, PLCL2, PLPPR4, POMC, PPP1R14C, PPP2R1B, PPP2R2C, PREX2, PRKCQ, PRR16, PRRX2, PRSS23, PSMG1, PTAFR, PTPRD, PXK, QPCT, RAB20, RAI2, RAMP1, RAMP3, RARRES1, RASD1, RASD2, RASL11B, RBM47, RBP4, RELL1, RFLNA, RGS17, RGS9, RIMBP3B, RLN2, RND3, ROBO2, ROR1, RORA, ROS1, RPS6KA5, RSPO3, RUNX1, S1PR1, SDK1, SEC16B, SERPINA3, SETBP1, SH3RF3, SHH, SHISA9, SIPA1L2, SLC15A1, SLC1A4, SLC22A3, SLC22A31, SLC2A5, SLC2A6, SLC34A2, SLC35F3, SLC39A8, SLC46A2, SLC47A1, SLC7A1, SLC7A4, SLC7A5, SLIT2, SMAD7, SMOC2, SNTB1, SNX10, SOCS1, SORL1, SOX11, SOX6, SPATC1L, SPON1, SPRN, SPTSSA, SRCIN1, SST, ST8SIA4, STARD4, STON2, STOX2, STXBP5L, SULF2, SYN3, SYNE2, SYNE3, SYT7, TAC1, TACR1, TEK, TGFB2, TGFB3, TGM2, TIMP3, TLCD2, TLE1, TM4SF1, TMC1, TMEM119, TMEM132C, TMEM17, TNFAIP3, TNFRSF19, TNFSF15, TNIK, TNNT3, TP63, TPCN1, TRABD2B, TRPM2, TRPM3, TRPV2, TTBK1, TUBE1, TWIST2, UNC13A, UNC5A, UNC5C, VASH2, WFDC1, WSCD1, XCR1, XYLT1, YPEL1, ZNF366, ZNF438, ZNF488, ZNF703, ZNF92, ZSCAN2, ZSWIM5

Column: jci-136-178862-s201.xlsx-loss-gene
Genes (251): ABCG1, ABI3BP, ACTBL2, ADAMTS10, ADAMTS6, AFF2, AKR1C3, ALDH1L1, ANO1, ANOS1, ARHGEF26, ARPP21, ASB2, ATP2A3, ATP2B3, ATP8A1, ATP8A2, ATP8B1, ATXN1, BAMBI, BEGAIN, BIN1, BRINP1, BTN3A3, C10orf105, C1orf21, CADM1, CCDC30, CCL2, CD83, CDH15, CDH20, CDH23, CDK5R1, CEP128, CHL1, CHRM2, CHST1, CHST2, CLDN5, CLIC5, CLMP, CMKLR1, CMTM8, CNKSR2, COL14A1, COL18A1, COL4A1, COL5A1, COL5A3, COL6A3, COLEC11, CORO1A, CORO2B, CPLX1, CRIM1, CRISPLD2, CRMP1, CRTAC1, CXCL12, CXCR2, CYP26B1, DAPK1, DCN, DLEC1, DLGAP1, DLL1, DLX6, DOC2B, DPF1, DPYSL4, EDN1, EDNRA, EFCAB6, EFNB2, EGFR, EGR3, EPB41L3, ESR1, EVA1A, F2RL3, FAM117B, FASN, FGF10, FGF9, FGFRL1, FLRT3, FOXD2, FOXP1, FSTL4, FUT2, FZD10, GABRG3, GALNT17, GATA3, GPC1, GPC4, GPC6, GPR20, GRIA3, GRIN2A, GSG1L, HACD1, HCN4, HELLS, HEY2, HS3ST2, HS6ST3, HTR1B, HTR7, ID2, IDI1, ING1, INSIG1, IRF4, IRX5, ITPKB, JCAD, KANK4, KCND2, KCNJ15, KIAA0040, KIAA1210, KLF2, KRTAP4-8, LEF1, LGI2, LGR4, LIMD2, LRGUK, LRIG3, LRP11, LRRN2, LYN, LYPD1, MAFA, MAP2K6, MAP7, MCF2L, MDFI, MEDAG, MEGF6, MEIS1, MEX3B, MME, MRGPRF, MTUS2, MYLK3, MYO1F, NALF2, NAV3, NCAPG2, NCKAP5, NELL2, NFASC, NIPAL1, NNAT, NPAS1, NRCAM, NREP, NRP1, NRXN1, NTM, NTN1, PAEP, PDE7B, PDGFB, PDGFD, PEBP4, PERM1, PHLDA2, PI15, PIEZO2, PKIA, PLAC1, PLXNA4, POU2AF3, PPL, PRIMA1, PRKCQ, PRR16, PRSS23, PSAT1, PTGS2, RAB20, RAB3C, RAB7B, RAMP3, RASL11B, RFLNA, RGS17, RND3, ROBO2, ROR1, RPS6KA5, RUFY4, RUNX1, RUNX3, RYR1, RYR2, SEC16B, SERPINA3, SETBP1, SH3RF3, SHH, SHISA9, SLC1A4, SLC22A3, SLC22A31, SLC2A5, SLC34A2, SLC7A1, SLC8A1, SLIT2, SLITRK6, SMAD6, SMOC2, SOX11, SOX4, SSBP2, ST8SIA4, STARD4, STEAP1, STEAP4, STON2, SULF2, SV2C, SVIP, SYNE3, TAC1, TACR1, TENM1, THBD, TMC1, TMEM132C, TMPRSS2, TNFRSF4, TNIK, TPCN1, TRABD2B, TWIST2, TXK, UNC5B, VASH2, VSTM2L, WSCD1, XYLT1, ZCCHC12, ZNF438, ZNF804A, ZNF92

Column: jci-136-178862-s203.xlsx-Fig_1-Fig_1B; jci-136-178862-s203.xlsx-Fig_1-Fig_1H
Genes (8): PRMT1, PRMT2, PRMT3, PRMT5, PRMT6, PRMT7, PRMT8, PRMT9

Column: jci-136-178862-s203.xlsx-Fig_1-Unnamed_19
Genes (495): AAGAB, AATF, ABCA10, ABCB11, ABCF3, ABO, ACACA, ACOX2, ACSS1, ACTA2, ACTR5, ADAM17, ADAM7, ADAMTS5, ADCY10, AGO4, AHRR, AIRE, ALAS2, ALDH18A1, ALMS1, ALPG, AMER2, AMOTL2, ANKHD1, ANKMY1, ANXA11, ANXA2, AP2A1, APC, APC2, APOLD1, ARHGAP40, ARHGAP6, ARHGEF12, ARHGEF7, ARID1A, ARMCX6, ASCC3, ASIC1, ASPM, ATG7, ATP2B4, ATR, AURKAIP1, AXIN2, B4GALNT2, BCORL1, BMP3, BMPR1A, BMX, BTBD9, BUD13, C10orf90, C12orf42, C16orf89, C22orf31, C8B, CACNA1I, CACNB1, CACNB4, CACNG2, CAMKMT, CAMSAP3, CARD10, CARD9, CARS1, CCDC146, CCDC27, CCDC30, CCDC92B, CCL21, CCL23, CCNI, CCNL2, CDADC1, CDC6, CDH1, CDK15, CELSR3, CFAP100, CFAP161, CFAP52, CFAP65, CHAF1B, CHD9, CHKB, CHN1, CHPF, CHTF18, CILP, CLIP1, COL12A1, COL1A1, COL20A1, COL4A2, COL4A3, COL6A3, COL8A2, COPG2, CPD, CPLX2, CRACD, CRACR2A, CRAMP1, CREB3, CRIP1, CRYBA2, CRYZL1, CUTA, DARS2, DCAF12L2, DEDD2, DEFA5, DENND4A, DHX37, DIP2B, DIRAS2, DLGAP3, DNAH12, DNAH14, DNAH5, DNAH6, DNAH8, DNAJB2, DROSHA, DSG2, DUOXA1, DYNC2LI1, ECPAS, EGFLAM, EHMT1, EIF4G1, ELP1, ELP2, EMC2, EMILIN2, EOGT, EPHA1, EPHX1, ERBIN, ERCC6, ERI1, EWSR1, EXOSC3, EZHIP, FABP5, FAM120A, FAM193A, FAM222A, FAM234A, FAM32A, FANCG, FCHO1, FCHO2, FGD6, FKBP6, FLNB, FLNC, FMR1, FNDC10, FRK, FST, FTHL17, FZD4, G3BP1, G3BP2, GAA, GARIN5A, GCC1, GEMIN5, GFI1, GIPC1, GJE1, GNB2, GPHB5, GPR19, GPT, GREB1L, GRIK5, GRIN2B, GRIN2C, GRIN2D, GRN, HACL2, HAPLN2, HARS1, HIF1AN, HMCN1, HNRNPH1, HNRNPUL1, HSP90B1, HUWE1, HYDIN, IDH3A, IFI16, IFI44, IGFL3, IL16, IL6ST, IMMT, IMPA1, INO80E, INTS13, IPPK, ISL1, ISL2, ISLR2, ISY1, ITGB3BP, ITGB4, KANK1, KAT6B, KATNB1, KCNJ16, KCNK16, KCTD3, KIAA1210, KIAA1549, KIAA1671, KIF21A, KIF24, KIF5B, KIFC2, KIR2DL4, KLHL22, KRTAP13-4, KTN1, LAMA3, LAMB1, LARGE1, LCN12, LENG9, LHCGR, LIAS, LIG1, LMOD3, LPAR4, LRP1, LUZP1, LYST, MACF1, MADD, MAG, MAGEE2, MAP3K6, MAP7, MARK4, MBD2, MBLAC2, MCM2, MCM7, MCPH1, MECOM, MED12, MED24, METTL8, MFSD12, MIDEAS, MINDY3, MIPEP, MLH3, MLIP, MLXIPL, MMP21, MOGS, MPP1, MRPL1, MRPL48, MSH6, MTAP, MTBP, MUS81, MX2, MYBPC3, MYC, MYF5, MYH10, MYO15A, MYO18A, MYO18B, NACA2, NAT10, NBAS, NBR1, NCKIPSD, NDUFA10, NDUFB8, NDUFS2, NEBL, NECAB2, NICN1, NISCH, NLRC5, NMNAT3, NONO, NOTCH3, NPAS2, NPPC, NR2E3, NR4A1, NR4A3, NSA2, NUMA1, OLFM1, OR1L6, OR2AT4, OR8H1, OSGEP, OTUD1, P4HA2, PACC1, PAF1, PARK7, PAX5, PBX4, PCDHA7, PDE4DIP, PDLIM7, PDZD2, PEF1, PGRMC2, PHF14, PHF21A, PHLDB1, PHOSPHO1, PIGA, PITPNM2, PITRM1, PKD1L2, PKDREJ, PKN2, PKN3, PLA2G6, PLEKHJ1, PLIN2, PLXNB2, PNN, PNO1, PNRC1, POLQ, PPM1A, PPP1R15B, PPP3CB, PPP4R1, PRG4, PRKCSH, PROSER2, PRPF8, PRPH, PRRC2C, PSMA1, PSMD3, PSPC1, PURA, PYGM, RAB7A, RABL6, RAD51B, RALGAPA1, RALGAPB, RAP1B, RAPGEF3, RASGRF2, RBBP5, RBKS, RBM28, RBM33, REPS1, RFC1, RFX4, RIMS2, RIN1, RIPK3, RIT1, RNF112, RNF13, RNF180, RNF213, ROCK1, RP1L1, RPAP2, RRBP1, RS1, RTN4RL2, SATL1, SAXO2, SBSN, SEC23B, SECISBP2L, SEH1L, SELENOS, SEMA3E, SEPSECS, SESTD1, SETD6, SH2D3A, SHANK1, SHB, SHC1, SIK2, SLC17A6, SLC18A3, SLC2A2, SLC30A9, SLC38A2, SLC4A2, SMAP2, SMARCAL1, SMG6, SMG8, SMYD4, SNRPB, SOCS7, SP140L, SPATA18, SPINK5, SPTBN1, STK3, STRN3, STXBP5L, SVEP1, SVIL, SYTL5, TAAR1, TACR2, TAF15, TAF9B, TBC1D32, TBCC, TBR1, TENT4B, TEX14, TFAP2D, TH, THAP4, THAP7, TJP1, TMEM79, TMUB1, TNFAIP1, TOE1, TOLLIP, TOPORS, TRIM37, TRMO, TRPM7, TRPV4, TTC34, TTN, TTYH3, U2SURP, UBAP2, UBE3A, UBR1, UBR2, UGT2B10, UHRF1, UNC5A, UNC79, UNCX, USP37, USP53, UTP18, UTY, VCAN, VWA5B2, WNK3, WWC3, XAB2, XYLT1, YLPM1, ZC3H18, ZC3H3, ZC3HC1, ZIM3, ZMYM4, ZMYM6, ZNF189, ZNF24, ZNF248, ZNF25, ZNF318, ZNF324B, ZNF329, ZNF410, ZNF441, ZNF512B, ZNF530, ZNF582, ZNF665, ZNF697, ZNF704, ZNF713, ZNF862

Column: jci-136-178862-s203.xlsx-Fig_1-Unnamed_24
Genes (425): AASS, ABCC1, ABCF3, ABHD18, ACAA2, ACE, ACRBP, ADGRG2, ADNP, ADORA3, AGER, AGK, AGTPBP1, ALK, ANKDD1A, ANKIB1, ANKRD11, ANKRD24, ANXA2, ANXA5, AP3D1, APC, APLP2, AQP12B, ARID5B, ARMC9, ASB3, ASH1L, ATAD3A, ATP13A1, ATP8A2, ATR, BAG6, BCORL1, BGN, BMP1, BMP8A, BTN2A2, BZW2, C17orf75, C2orf72, C4A, C4orf50, C5orf52, C8orf58, C9orf40, CACNA1B, CACNA1F, CAPN7, CBX6, CCDC110, CCDC146, CCDC93, CCN4, CCND2, CCNL2, CCT6B, CDC6, CELSR1, CENPC, CEP162, CEP170B, CEP350, CFAP263, CFB, CGN, CHD5, CHN1, CIC, CLINT1, CLUL1, CMTM6, CNGA3, CNOT1, CNPY2, COTL1, COX7A2, CPLX2, CPSF1, CPT2, CRYBG2, CRYGA, CSTF3, CUBN, CYFIP1, CYFIP2, CYP4F2, DAAM1, DCTN1, DDI1, DDIAS, DDX43, DDX5, DDX50, DEDD2, DHX15, DHX57, DIAPH3, DIS3, DLG3, DLL3, DNAAF8, DNAH11, DNAH14, DNAH5, DNAJC27, DND1, DOCK7, DQX1, DSG2, DSP, DUSP4, DUT, DYNC1H1, DYNC2H1, DYSF, EDNRB, EFCAB12, EIF4E1B, EIF4H, EMILIN2, EMILIN3, EPX, ERAP2, ERCC3, ERCC6L, ERICH5, ESYT1, EXD1, FABP4, FAM78B, FBN3, FBXO41, FBXW11, FEM1C, FERMT2, FGF2, FHAD1, FNDC1, FOLH1, FRMPD3, FRRS1, G6PD, GADD45G, GADL1, GAS2L1, GEMIN4, GFM1, GFPT1, GLI3, GNPAT, GORAB, GORASP2, GRK7, GRP, GSTO1, GSTZ1, HAP1, HEATR5B, HECTD3, HECW2, HK1, HLA-C, HMX1, HNRNPM, HNRNPUL2, HSPD1, IGSF3, IKBKB, IKZF5, INO80E, IPPK, IQGAP3, IRF2BP2, ITFG2, ITGA1, ITGB8, ITPR1, ITPR3, KASH5, KCNH4, KCNN2, KEL, KIAA0930, KIAA1671, KIF5B, KL, KLKB1, KPTN, KRT73, LAMB2, LARGE1, LASP1, LMF2, LMTK3, LRRC39, LRRC7, LRRC75A, LUC7L2, MACF1, MAN2A1, MAP2K6, MAP3K6, MAP7, MAPK10, MCM5, MFHAS1, MIB1, MMP1, MON2, MPP1, MRC2, MRPL2, MRPL57, MRPS18A, MRPS9, MTCL3, MTR, MTREX, MXRA5, MYH10, MYH7B, MYH9, MYO15A, MYO15B, MYO18A, MYOC, MYRFL, NAGS, NASP, NDOR1, NDRG2, NDRG4, NECAP2, NEK10, NEK9, NFKBIZ, NIBAN2, NID1, NKX2-5, NLN, NLRP11, NR3C1, NRAP, NRROS, NSMCE1, NSUN6, NUP205, NXNL1, NYNRIN, OBSCN, OR10AC1, PATE3, PBRM1, PCDHB15, PCDHB16, PCDHB6, PCDHGC5, PCSK7, PDIA5, PER3, PERM1, PHTF1, PHTF2, PKDREJ, PLCG2, PLCH1, PLEKHG2, PNP, POLE3, POP1, PPP1R12A, PRDM5, PRKAA1, PSAT1, PSMC3IP, PTCD2, PTGFRN, PTGR2, PTPN13, PTPRF, PUS1, PYCR2, RAB11FIP2, RAB11FIP5, RAB8B, RAD23A, RALGAPB, RARRES1, RASGRF2, RING1, RIPOR1, RNF20, RNF223, RNMT, RPA1, RPRD2, RPS20, RRP1, RUNX1, RYR1, RYR2, S100A11, SACM1L, SAFB, SCARB2, SCRIB, SDHA, SEC24D, SEPTIN11, SEPTIN7, SEPTIN9, SERPING1, SERPINH1, SGCA, SH3BGRL3, SH3D19, SLC12A6, SLC25A43, SLC25A6, SLC47A1, SLCO4C1, SLFN13, SNRPB, SNRPN, SNX1, SON, SOST, SOWAHA, SPATS2, SPINK5, SPIRE1, SPOUT1, SPTBN1, SRPK2, SRRM1, SRSF9, ST6GALNAC1, STK33, STRADA, STUB1, SYCE1, SYDE1, TAB3, TAF5L, TAGLN, TANC1, TBC1D15, TBC1D2B, TBC1D30, TBK1, TBX18, TELO2, TET1, TEX30, TGM6, TLN2, TMED7, TMEM131L, TMEM135, TMEM192, TMEM200A, TMEM67, TMEM69, TMEM79, TMEM94, TNFRSF11B, TNFRSF25, TNIK, TNS2, TNXB, TOP2A, TPM2, TRAPPC12, TRIM58, TRIM59, TROAP, TSSK1B, TTBK1, TTN, TTPA, TXNDC2, UGGT2, UNC13A, UNC13C, UQCRC1, USH1C, USP25, USP4, USP40, UTP4, VARS2, VBP1, VPS26A, VPS37D, WASF3, XDH, XIRP1, YLPM1, ZBTB21, ZC3H8, ZCCHC7, ZCCHC8, ZCWPW1, ZFP92, ZFYVE28, ZIM3, ZNF20, ZNF263, ZNF282, ZNF366, ZNF407, ZNF408, ZNF416, ZNF417, ZNF419, ZNF426, ZNF430, ZNF431, ZNF506, ZNF518A, ZNF546, ZNF785, ZNF830, ZNF836

Column: jci-136-178862-s203.xlsx-Fig_3-Fig_3I
Genes (30): BMP2, CLU, COCH, DCN, EFEMP1, EFHD1, ENHO, ERBB3, EZH2, HBEGF, IGF2, IGFBP1, KCND2, KLF12, LEFTY2, LGR4, MMP10, MYCN, PDK4, PENK, PRMT5, RARB, RARRES1, RASA4, RBP4, RBPJ, RUNX2, SOX4, TGFB2, THBD

Column: jci-136-178862-s203.xlsx-Supplementary_Fig_1-Supplementary_Fig_S1C
Genes (22): CADM1, CXCL14, DKK1, DLG5, GLI1, HAND2, HOMER2, IL15, KLF5, LIF, MAOA, MMP7, NR2F1, PAEP, PKHD1L1, S100A4, SERPINE1, SFRP4, SGK1, SOX17, VCAN, WNT4
